Paper: PMC12226375
Source: Rummagene, which extracts columns of genes from supplementary tables. Genes are given as human symbols even where the study used another organism, and not in the table's order.

Column: mmc6.xlsx-annotation-Unnamed_2
Genes (1993): ABCA13, ABCA3, ABCA4, ABCA7, ABCB4, ABCC1, ABCC3, ABCC4, ABCD1, ABHD12B, ABHD14A, ABHD14A-ACY1, ABHD14B, ABHD17C, ABHD4, ABI3BP, ABLIM1, ABLIM3, ABR, ACACB, ACAD9, ACO2, ACSL1, ACSL6, ACTN1, ACTN4, ACTR1B, ACVR2B, ACY1, ACYP2, ADA, ADAM9, ADAMTS14, ADAMTS2, ADAMTSL1, ADARB1, ADARB2, ADCK1, ADCY5, ADCY9, ADD1, ADD2, ADGRE1, ADGRE2, ADGRE3, ADK, ADORA1, ADPRHL1, AEBP1, AFF2, AFF3, AGAP1, AGPAT3, AHNAK, AHNAK2, AIPL1, AK1, AK2, AK5, AKAP12, AKAP13, AKAP19, AKAP6, AKNA, AKR1C1, AKT2, ALAD, ALAS1, ALDH16A1, ALDH1A1, ALDH1A2, ALDH1L2, ALDH4A1, ALDH9A1, ALG3, ALMS1, ALS2, AMBN, AMBP, AMMECR1L, AMN, AMPD3, AMPH, ANAPC10, ANAPC16, ANAPC5, ANGPT4, ANK1, ANK3, ANKHD1, ANKHD1-EIF4EBP3, ANKIB1, ANKLE2, ANKRD13A, ANKRD2, ANKRD29, ANKRD36, ANKRD44, ANKS1A, ANKS1B, ANKS6, ANO2, ANTXR1, ANXA9, AOAH, AP2A2, APEX1, APP, APPL2, APRT, AQP12B, AQP7, ARAP1, ARF4, ARFGEF2, ARHGAP20, ARHGAP23, ARHGAP26, ARHGAP39, ARHGAP4, ARHGAP40, ARHGAP45, ARHGAP6, ARHGEF10L, ARHGEF11, ARHGEF28, ARHGEF3, ARHGEF33, ARHGEF35, ARHGEF7, ARID3A, ARID3B, ARID5B, ARL15, ARMC9, ARMH4, ARSA, ARSB, ARSI, ASB11, ASCC1, ASCC2, ASIC2, ASPSCR1, ASRGL1, ASS1, ASTN2, ATCAY, ATE1, ATF7, ATG13, ATG4D, ATG7, ATIC, ATL3, ATN1, ATOSA, ATP13A3, ATP2B2, ATP5MF, ATP5MF-PTCD1, ATP5PD, ATP6V0A4, ATP8A2, ATP8B1, ATP8B4, ATP9B, ATPAF2, ATRIP, ATRN, ATXN3, ATXN7L1, AVEN, AWAT1, AXDND1, AXIN1, B3GAT3, B3GLCT, B4GALT4, B4GALT6, BACH1, BANK1, BAZ2B, BCAR3, BCAT1, BCKDHB, BCL2, BCOR, BCORL1, BEST2, BFSP2, BGN, BIN3, BLOC1S2, BLVRA, BMAL1, BMP6, BNIP2, BRCA2, BRD1, BRD4, BRSK1, BRSK2, BSDC1, BTBD9, C11orf96, C12orf75, C18orf63, C19orf81, C1QTNF8, C1RL, C1orf115, C21orf58, C2CD3, C5orf15, C6orf132, C8G, C8orf58, CA10, CA12, CAB39L, CABP1, CACHD1, CACNA1A, CACNA1D, CACNA1H, CACNA1I, CACNA1S, CALB2, CALCR, CALD1, CALU, CAMK1D, CAMK2A, CAMK2D, CAMKK1, CAMTA1, CANT1, CAP2, CAPG, CAPN1, CAPN2, CAPN9, CARD14, CARM1, CARMIL1, CARMIL3, CAST, CAT, CATSPERB, CATSPERD, CAV2, CBFA2T3, CBL, CBLB, CC2D2B, CCBE1, CCDC141, CCDC142, CCDC146, CCDC148, CCDC149, CCDC175, CCDC3, CCDC30, CCDC33, CCDC50, CCDC57, CCDC60, CCDC62, CCDC63, CCDC7, CCDC85A, CCDC85C, CCDC91, CCDC93, CCL14, CCL17, CCND3, CCNG2, CCZ1B, CD109, CD163, CD22, CD244, CD6, CD70, CD99, CDC20B, CDC23, CDC27, CDC42BPA, CDC42BPB, CDC42EP1, CDC73, CDCA5, CDCA7L, CDH1, CDH13, CDH17, CDH4, CDH5, CDK11A, CDK14, CDK15, CDK17, CDK8, CDYL2, CECR2, CELA3A, CELF2, CELSR1, CELSR3, CENPV, CEP112, CEP135, CEP164, CERS1, CERS6, CES5A, CFAP54, CFI, CFL1, CFTR, CHADL, CHD4, CHD5, CHD7, CHMP3, CHN2, CHRM3, CHST11, CHST12, CHURC1-FNTB, CIB2, CIB4, CIT, CKM, CLCN6, CLCN7, CLEC18A, CLEC18B, CLIC6, CLK3, CLMB, CLNS1A, CLPX, CLSTN1, CLSTN2, CLVS2, CLYBL, CMTM8, CNBD1, CNDP1, CNDP2, CNIH3, CNIH4, CNNM4, CNOT12, CNOT4, CNTNAP2, COA1, COL13A1, COL14A1, COL17A1, COL18A1, COL23A1, COL24A1, COL25A1, COL26A1, COL3A1, COL4A1, COL4A3, COL5A1, COL5A3, COL6A5, COL7A1, COLEC12, COMMD1, COPG2, COQ4, COQ8A, CORO2A, CORO2B, COX4I2, CPA2, CPAMD8, CPED1, CPNE1, CPNE2, CPNE3, CPNE4, CPNE5, CPQ, CPSF4, CPVL, CRAMP1, CREB5, CRHR2, CRLS1, CROCC, CROT, CRTAC1, CRYZ, CSF1R, CSF3R, CSKMT, CSNK1E, CSNK1G2, CSNK2A1, CSRP1, CTIF, CTNNA1, CTNNBIP1, CTNND2, CTSS, CTU2, CUBN, CUEDC1, CUX1, CUX2, CXCR5, CXorf38, CYB5R3, CYBRD1, CYP11B2, CYP26B1, CYP27B1, CYP2D7, CYP2F1, CYP3A43, CYP4F12, CYSTM1, CYTH4, D2HGDH, DAPK2, DBNDD2, DCAF17, DCANP1, DCDC2C, DCLK3, DCTN6, DCTPP1, DDIAS, DENND11, DENND1A, DES, DGKD, DGKQ, DGKZ, DGLUCY, DHRS4, DHRS4L2, DHRSX, DHX32, DHX38, DIAPH1, DIPK1A, DIPK1B, DIXDC1, DKK2, DKK4, DLAT, DLG2, DLGAP1, DLGAP4, DLK2, DMBT1, DMD, DMGDH, DNAAF2, DNAH10, DNAH3, DNAH6, DNAH8, DNAJB13, DNAJC17, DNAJC5B, DNASE1, DNER, DNM1, DNM2, DNM3, DNMT3L, DOCK5, DOCK6, DOK6, DOP1A, DPF3, DPP7, DPY19L1, DPYD, DRC3, DRC8, DRC9, DRICH1, DROSHA, DSCAML1, DTX2, DYNC1H1, DYNLRB2, DYRK1A, DYRK3, DZANK1, EBF2, EBF4, ECI1, ECPAS, EDARADD, EDEM2, EDIL3, EFCAB13, EFCAB8, EFEMP2, EFHD2, EGFL7, EGFLAM, EGFR, EHBP1L1, EHD2, EHD3, EHMT1, EIF1AD, EIF2B5, EIF2D, EIF2S3B, EIF5A, ELAPOR1, ELL, ELMOD1, ELOA, EMCN, EMG1, EML6, EMP3, ENAM, ENOPH1, ENPEP, ENPP1, ENPP3, ENPP6, EP300, EPB42, EPCAM, EPHB2, EPM2A, EPS15, EPS8L1, EPS8L2, ERAP1, ERBB4, ERC1, ERCC1, ERG, ERGIC1, ERGIC3, ERI1, ERICH2, ERICH5, ESD, ESR2, ETFA, ETFDH, EVA1C, EVC, EXD3, EXOC1, EXOC4, EXOC6B, EXOC7, EZH1, F2, FAAH2, FADS2, FAH, FAHD1, FAM110B, FAM114A1, FAM13A, FAM151B, FAM153A, FAM169A, FAM186B, FAM20C, FAM221B, FAM222B, FAM53A, FARP1, FARS2, FARSB, FBF1, FBLN2, FBXO16, FBXO17, FBXO32, FBXO39, FBXO40, FBXW2, FCGRT, FCHSD1, FCHSD2, FER1L6, FERMT2, FGD4, FGF1, FGF17, FGFR1, FGFRL1, FHL1, FHOD3, FIP1L1, FKBP5, FKTN, FMN2, FMNL2, FN3KRP, FNTB, FOSL2, FOXK2, FOXN1, FOXN2, FRK, FRMD4A, FRMD8, FSCN1, FSTL4, FTCDNL1, FUZ, FYB2, FYCO1, FZD4, GAA, GABBR2, GABPA, GABRA3, GABRB1, GABRP, GADL1, GAK, GAL3ST2, GAL3ST3, GAL3ST4, GALM, GALNS, GALNT14, GALNT16, GALNT18, GALNT2, GANAB, GAREM1, GARNL3, GATAD2B, GBF1, GBP1, GCLC, GCNA, GDF1, GDF5, GDPD4, GEMIN4, GET1, GFPT1, GGA3, GHDC, GIGYF1, GIGYF2, GIPC1, GIPC2, GK5, GLB1, GLB1L, GLB1L2, GLI2, GLI3, GLIS1, GLO1, GLOD4, GLRA2, GLRX, GLYAT, GLYATL1, GLYR1, GMDS, GMEB1, GML, GNA11, GNA12, GNA14, GNA15, GNAT2, GNB1L, GNB4, GNG2, GNG7, GNGT1, GNLY, GOLGA8K, GOLM2, GOT2, GPATCH4, GPC1, GPC5, GPN1, GPR158, GPRC5D, GPS2, GPSM1, GRAMD1B, GRAP2, GREB1L, GRHL3, GRIA4, GRIK1, GRIK3, GRIN2A, GRIN2B, GRIN2C, GRIP1, GRK5, GRM4, GRTP1, GSAP, GSG1L, GSN, GSR, GSTM1, GSTM2, GSTM5, GSTO2, GTF2H3, GTF2IRD1, GUCA1B, GUCY2C, GUCY2D, GXYLT1, GYPC, GYPE, H6PD, HACD2, HACD3, HAUS8, HBE1, HBG2, HCAR1, HDAC5, HDDC2, HDGF, HEBP1, HEBP2, HECTD1, HECTD2, HECTD4, HECW1, HECW2, HFE, HHAT, HIC1, HIP1R, HIVEP2, HIVEP3, HLA-DMA, HM13, HMCN2, HMGB1, HOOK2, HORMAD2, HPS1, HPSE2, HS1BP3, HS3ST3A1, HS6ST1, HS6ST3, HSD17B12, HSD17B14, HSDL2, HSH2D, HSPA12A, HSPA4, HYCC2, HYDIN, IAH1, IARS2, ICA1, ID3, IDI1, IFFO1, IFITM10, IFT140, IFT43, IGF2BP2, IGF2R, IGFBP5, IGFL4, IGSF11, IHO1, IL12RB2, IL15RA, IL17RD, IL1RAPL2, IL22RA2, IL4I1, IL6R, ILF2, ILF3, IMMT, IMPA2, IMPG2, INA, INHBE, INO80C, INO80E, INS-IGF2, INSC, INSR, INTS3, INTS6L, IPO11, IQCJ, IQCJ-SCHIP1, IQCN, IQSEC1, IRF2, ISCA2, ISL2, ISY1, ISY1-RAB43, ITGA1, ITGA11, ITGA2, ITGA8, ITGA9, ITGAL, ITGAM, ITGB4, ITGB5, ITK, ITLN1, ITPKC, ITPR1, ITSN1, IVNS1ABP, JMJD6, JUP, KALRN, KATNIP, KAZN, KCNA1, KCNAB1, KCNAB2, KCNB1, KCND3, KCNE1, KCNE4, KCNH3, KCNH5, KCNH7, KCNIP3, KCNK12, KCNK3, KCNMA1, KCNN3, KCNQ3, KCNT1, KCTD14, KCTD2, KCTD5, KCTD6, KCTD7, KDM2A, KDM4B, KDR, KHK, KIAA0319, KIAA1217, KIF18B, KIF1B, KIF26B, KIF27, KIF2A, KIF6, KIFC3, KIRREL3, KLF5, KLHDC8A, KLHL22, KLHL29, KLHL6, KLK5, KMT2D, KRT222, KRT27, KRT31, KRT37, KRT6B, KRTAP9-4, KRTAP9-7, LAD1, LAIR1, LARP1, LBH, LCA5L, LCE1D, LCOR, LDLRAD3, LEPR, LEPROT, LEPROTL1, LETM2, LGALS12, LGALS3, LHPP, LHX6, LIG1, LILRB4, LIMK2, LIN28A, LINGO1, LIPA, LIPC, LLGL2, LMAN2, LMF1, LMNB2, LMO2, LMX1B, LNX1, LNX2, LOC102724197, LOXHD1, LOXL2, LPAR1, LPAR3, LPAR6, LPCAT3, LPGAT1, LPIN1, LRBA, LRGUK, LRP1, LRP8, LRPAP1, LRPPRC, LRRC23, LRRC27, LRRC36, LRRC37A3, LRRC43, LRRC7, LRRC8C, LRRFIP1, LSAMP, LTBP4, LTBR, LTF, LUZP1, LYPD4, LYST, MACF1, MACROD1, MACROH2A2, MAD1L1, MADCAM1, MAGI2, MAML3, MAP1B, MAP1S, MAP3K6, MAP3K9, MAP4, MAP4K4, MAPK12, MAPK8IP2, MAPK8IP3, MAPK9, MAPKAPK5, MAPRE3, MARCHF1, MARK4, MAST2, MAST4, MASTL, MATK, MATN2, MB21D2, MCC, MCF2L, MCF2L2, MCHR2, MCU, MCUR1, ME3, MEAK7, MECOM, MECP2, MED15, MEGF6, MEIOB, MELTF, MEPE, METAP1, METTL16, METTL24, METTL25B, METTL2B, MGLL, MGST2, MICAL2, MIGA2, MINDY1, MINK1, MIPEP, MLLT1, MLPH, MLXIP, MME, MMP19, MMP24, MMP24OS, MMP25, MMRN2, MORN5, MPHOSPH10, MPP1, MRAP2, MREG, MROH2B, MROH9, MRPL11, MRPL33, MRPL43, MRPS27, MRPS6, MRTFA, MRTO4, MSH2, MSI2, MST1, MSTO1, MT4, MTCH1, MTCH2, MTFR1, MTHFD1L, MTHFR, MTSS1, MTTP, MUC16, MUC2, MUC3A, MUC5AC, MUC5B, MUC7, MXRA7, MYBBP1A, MYCBP2, MYH14, MYH6, MYH9, MYLK, MYLK4, MYO15B, MYO16, MYO1E, MYO5B, MYO9B, MYOD1, MYOF, MYPN, MZT2A, NAAA, NAALADL2, NACA, NACC1, NAE1, NAT14, NBPF1, NCALD, NCAM1, NCAN, NCAPH2, NCF2, NCK2, NCOA1, NCOA6, NCS1, NDRG3, NDST3, NDUFAF6, NDUFB6, NDUFB9, NDUFC2-KCTD14, NDUFS7, NECAB1, NECTIN1, NEDD4L, NEGR1, NEK4, NEK8, NELL1, NEURL1B, NF1, NFAM1, NFAT5, NFATC3, NFKBIA, NFKBIE, NHEJ1, NINJ2, NIPSNAP3A, NKAIN2, NKAIN3, NKAIN4, NLGN2, NLN, NLRC5, NLRP1, NLRP4, NMRK2, NMT2, NNMT, NNT, NOL3, NOMO1, NOS1, NOXA1, NPAS2, NPAS3, NPC2, NPEPPS, NPHP4, NPHS1, NPW, NR1H4, NR2E3, NREP, NRF1, NRG1, NRP1, NRXN3, NSD1, NSF, NSRP1, NSUN4, NT5DC1, NTHL1, NTMT1, NTN1, NTRK1, NUCB1, NUCB2, NUDT5, NUMA1, NUMBL, NUP210L, NUP214, NUP62, NWD1, NXN, NXPH4, NYAP2, OBSCN, OGDH, OGFOD3, OGG1, OLA1, OLFM2, ONECUT3, OPA3, OPHN1, OPN1LW, OPRK1, OR6C1, OR7A17, ORC1, OSBPL10, OSBPL2, OSBPL5, OSTM1, OTOF, P2RX1, P2RX3, P4HTM, PABPC4, PACSIN1, PADI1, PAK4, PAK6, PALLD, PANX1, PARD3, PARD3B, PARP1, PARP10, PARP14, PARP16, PARVA, PATL2, PATZ1, PAX7, PBK, PBRM1, PCARE, PCDHA1, PCDHA10, PCDHA11, PCDHA2, PCDHA3, PCDHA4, PCDHA5, PCDHA6, PCDHA7, PCDHA8, PCDHA9, PCMTD2, PCSK9, PCYT2, PDCD1LG2, PDCD6IP, PDE11A, PDE1C, PDE4DIP, PDE7A, PDE7B, PDIA3, PDIA4, PDIA5, PDIA6, PDK3, PDP2, PDPK1, PDS5A, PDSS2, PDZD2, PDZRN3, PECR, PEDS1, PEDS1-UBE2V1, PELP1, PEPD, PERM1, PEX26, PEX5L, PFDN2, PGAM1, PGAP1, PGBD5, PHACTR1, PHF20, PHF8, PHGDH, PHRF1, PIANP, PIEZO1, PIEZO2, PIGL, PIGU, PIK3R5, PILRA, PIM1, PIN1, PIP4K2A, PIP4K2B, PIP4K2C, PIP5K1A, PKD2L2, PKIG, PKLR, PKNOX2, PLA1A, PLA2G15, PLA2G4E, PLA2G5, PLAAT3, PLAUR, PLCB1, PLCB2, PLCD4, PLCH1, PLCL1, PLD3, PLEC, PLEKHA2, PLEKHB2, PLEKHG1, PLEKHH1, PLEKHS1, PLIN3, PLPP7, PLPPR1, PLTP, PLVAP, PLXDC2, PLXNA4, PMM2, PNP, PNPLA1, PNPLA6, POC5, PODN, POGLUT1, POGZ, POLA2, POLD3, POLR1A, POMP, PON1, POTEC, POTEM, POU2F1, PPA2, PPARGC1A, PPFIA4, PPFIBP1, PPID, PPIP5K1, PPM1A, PPM1E, PPP1CA, PPP1R13B, PPP1R13L, PPT1, PRAMEF1, PRCC, PRCP, PRDM16, PRDX1, PRDX4, PRIM2, PRIMPOL, PRKAG2, PRKAG3, PRKAR1B, PRKCA, PRKCD, PRKCE, PRKCG, PRKG1, PRKN, PRMT2IP, PRMT7, PROM1, PROP1, PRPF38A, PRPF40B, PRPH2, PRR12, PRR14L, PRRG4, PRRX2, PRSS23, PRUNE1, PSD2, PSEN1, PSG8, PSMC3IP, PSMD4, PSMF1, PTCD1, PTER, PTGES2, PTGFR, PTGFRN, PTOV1, PTPA, PTPN22, PTPRE, PTPRF, PTPRM, PTPRN, PTPRN2, PTPRO, PTPRQ, PTPRR, PTPRT, PTPRU, PTTG1IP, PUM1, PYCR3, PYGL, PYGM, QRICH1, QTGAL, R3HDM2, RAB10, RAB15, RAB26, RAB31, RAB5C, RABEP2, RABGAP1L, RABGEF1, RACGAP1, RAD51B, RAD9A, RADIL, RAI14, RALGAPB, RANBP2, RANGAP1, RAP1A, RAP1GAP2, RAPGEF5, RAPH1, RASA3, RASAL2, RASGEF1B, RASGRF2, RASSF2, RASSF3, RASSF5, RB1, RBBP7, RBFOX3, RBKS, RBL1, RBM12, RBM25, RBM27, RBM39, RBM6, RBMS1, RBMS2, RBPMS2, RCL1, RELL2, RELN, REXO1, RFLNA, RFWD3, RFX1, RFX2, RGCC, RGS13, RGS7, RHBDL3, RHOBTB3, RHOG, RHOT1, RIMBP2, RIN3, RINL, RINT1, RIPOR3, RLBP1, RMDN2, RNF103-CHMP3, RNF150, RNF175, RNF212B, RNF216, RNF220, RNF24, RNLS, RNPEP, ROBO1, RP1L1, RPA2, RPGRIP1, RPH3A, RPRD2, RPS6KA2, RPS6KA5, RPS6KB2, RRAGC, RRP1B, RSF1, RSPO3, RTBDN, RTN4RL1, RTN4RL2, RYR1, S100A16, S100A4, S100A8, SARM1, SARNP, SART3, SATL1, SAV1, SBF2, SBSPON, SCAMP4, SCCPDH, SCN10A, SCN8A, SCP2, SCUBE1, SDC3, SEC14L6, SEC16A, SEC23B, SECISBP2L, SELENOW, SEMA4G, SEMA6A, SEMA6D, SEMG1, SEPTIN3, SEPTIN9, SERPINB10, SESN3, SETD1B, SETD4, SETD7, SETD9, SEZ6L, SEZ6L2, SF3A3, SFMBT2, SFRP4, SFTPD, SFXN2, SGCD, SGSM2, SH2D3A, SH3BP1, SH3GL1, SH3PXD2A, SH3RF3, SH3TC1, SH3YL1, SHANK1, SHANK2, SHB, SHISA5, SHISAL2A, SHLD1, SHOC1, SHPK, SHROOM3, SIAH1, SIAH2, SIDT1, SIL1, SIPA1L2, SIPA1L3, SIT1, SKAP1, SKI, SKIC3, SLAMF1, SLC12A2, SLC12A8, SLC13A2, SLC13A3, SLC15A1, SLC15A3, SLC15A5, SLC16A12, SLC16A14, SLC19A1, SLC1A3, SLC1A7, SLC20A2, SLC22A10, SLC22A17, SLC22A23, SLC22A25, SLC22A4, SLC22A8, SLC23A3, SLC24A2, SLC24A3, SLC25A10, SLC25A12, SLC25A24, SLC25A47, SLC25A48, SLC26A1, SLC26A4, SLC27A6, SLC29A3, SLC2A14, SLC2A3, SLC2A8, SLC35B1, SLC35F1, SLC35F3, SLC35F4, SLC35H1, SLC38A12, SLC38A5, SLC38A8, SLC39A8, SLC39A9, SLC43A2, SLC45A4, SLC46A1, SLC46A2, SLC47A2, SLC49A4, SLC4A10, SLC4A4, SLC4A5, SLC66A1, SLC68A1, SLC6A13, SLC6A20, SLC6A6, SLC7A1, SLC7A2, SLC7A7, SLC8A1, SLC8A2, SLC9A6, SLC9A9, SLC9C1, SLCO1B3, SLCO2B1, SLCO3A1, SLCO5A1, SLFN5, SLIT3, SMARCA1, SMARCA4, SMC6, SMG5, SMG6, SMG7, SMOC1, SMTNL2, SMYD3, SND1, SNED1, SNRNP48, SNTB1, SNX2, SNX24, SNX27, SNX29, SNX30, SNX6, SNX8, SNX9, SORBS1, SORBS2, SORCS2, SORL1, SOX6, SP1, SP100, SPARCL1, SPATA31F3, SPATS2, SPATS2L, SPDYE3, SPEG, SPHKAP, SPIB, SPIDR, SPMIP2, SPRR2B, SPTAN1, SPTBN2, SPTBN5, SPTLC2, SQOR, SRGAP3, SRPRB, SSBP3, SSH3, SSPN, SSRP1, SSUH2, ST18, ST3GAL3, ST6GAL1, ST6GALNAC5, ST8SIA1, ST8SIA5, STAB1, STAB2, STAMBP, STAP2, STARD10, STARD13, STAT2, STAU1, STAU2, STIM1, STIMATE, STIMATE-MUSTN1, STING1, STK3, STK32A, STK39, STOX2, STPG2, STPG4, STRADB, STRBP, STRC, STX8, STXBP5L, STXBP6, STYK1, SUCO, SUGP2, SULT1C3, SUN2, SUPT6H, SUSD4, SV2C, SVIL, SWAP70, SYN3, SYNDIG1L, SYNE1, SYNGR1, SYNJ2, SYNPO2, SYNPR, SYT1, SYT11, SYT12, SYT3, SYT6, SYT9, SYTL4, SZT2, TAC4, TACC1, TACC2, TACR3, TAF1, TAF12, TAF1B, TAF1D, TAFA1, TAFA4, TANC2, TAOK1, TAS2R1, TASOR2, TAX1BP1, TBC1D1, TBC1D13, TBC1D23, TBC1D25, TBCA, TBL1X, TCF7, TCF7L1, TEAD1, TECR, TEKT1, TENM1, TENM2, TENM3, TENM4, TEPSIN, TET1, TEX11, TEX14, TEX264, TFDP1, TFDP2, TGFBR2, TGFBR3, TGM2, TGM3, THEM5, THOC3, THRB, THRSP, THSD4, THSD7A, THSD7B, THUMPD3, THY1, TIFAB, TIMCC, TIMELESS, TIMP3, TK2, TLCD1, TLK2, TLL2, TMC2, TMCO1, TMEM108, TMEM116, TMEM117, TMEM135, TMEM138, TMEM151A, TMEM170A, TMEM178B, TMEM183A, TMEM184B, TMEM186, TMEM212, TMEM222, TMEM229B, TMEM242, TMEM255A, TMEM260, TMEM38A, TMEM45A, TMEM62, TMEM87A, TMEM8B, TMPRSS12, TMTC1, TNC, TNFRSF1B, TNIK, TNIP3, TNK2, TNRC6B, TNS1, TOLLIP, TOPAZ1, TOR1AIP1, TP53TG5, TP63, TPM1, TPM4, TPMT, TPR, TPRG1, TRAF2, TRAK2, TRAP1, TRAPPC9, TRDN, TRERF1, TRHDE, TRIM2, TRIM4, TRIM5, TRIM50, TRIM54, TRIM64B, TRIM8, TRIM9, TRIO, TRPC6, TRPM3, TRPM4, TRPV4, TRRAP, TRUB2, TSNARE1, TSPAN5, TSPAN9, TSPO, TTBK2, TTC39B, TTLL1, TTLL10, TTLL5, TTYH1, TTYH3, TUBA8, TUBB6, TUFT1, TUSC3, TWSG1, TXLNG, TXNDC8, TXNRD2, UBE2J2, UBE2O, UBE2V1, UBE2W, UBE4B, UBR1, UBR2, UBR5, UEVLD, UGDH, UGT1A1, UGT1A10, UGT1A3, UGT1A4, UGT1A5, UGT1A6, UGT1A7, UGT1A9, UHRF2, ULK4, UNC13A, UNC13B, UNC13C, UNC13D, UQCC5, USH1C, USP15, USP17L17, USP37, USP4, UTP23, UTP6, VAC14, VAPB, VAX2, VCL, VDAC1, VDR, VEGFC, VEPH1, VGLL1, VGLL3, VGLL4, VIT, VKORC1, VPS25, VPS8, VRK3, VSTM2A, VSTM2L, VTCN1, VWA5B2, VWA8, VWCE, WBP1L, WDPCP, WDR53, WDR97, WDTC1, WFDC8, WFIKKN1, WIF1, WLS, WNT2, WNT9B, WRAP53, WSCD1, WWC2, WWOX, WWP2, WWTR1, XDH, XG, XRCC4, YEATS2, YME1L1, YTHDF1, ZBBX, ZBTB20, ZBTB38, ZBTB7A, ZBTB7B, ZC3H11A, ZC3H18, ZC3H3, ZCCHC17, ZCCHC9, ZDHHC18, ZFHX3, ZFP2, ZFYVE9, ZGPAT, ZMIZ2, ZMPSTE24, ZMYND15, ZNF114, ZNF12, ZNF134, ZNF136, ZNF143, ZNF211, ZNF223, ZNF229, ZNF232, ZNF280A, ZNF286A, ZNF362, ZNF365, ZNF385B, ZNF436, ZNF462, ZNF496, ZNF512, ZNF517, ZNF521, ZNF534, ZNF556, ZNF609, ZNF653, ZNF771, ZNF799, ZNF81, ZNF823, ZNF845, ZNF850, ZNRF3, ZPLD1, ZSCAN5A, ZSWIM5, ZXDC, ZZEF1

Column: mmc12.xlsx-Sheet_1-Unnamed_12
Genes (22): AFF1, AR, CTCF, E2F4, FLI1, FOXA1, FOXM1, HOXC9, JUN, KDM6A, MAF, MECOM, MLLT1, MYC, RUNX1, SMAD3, STAT1, TBX2, TCF4, TFAP2A, VDR, YY1

Column: mmc13.xlsx-diff_Tfs_regulons-tf
Genes (8): HIF1A, KLF4, NFKB1, RELA, RELB, SP3, STAT4, TFAP2A

Column: mmc13.xlsx-diff_Tfs_regulons-target
Genes (431): A2M, ABCA1, ABCB1, ABCG2, ACHE, ADAM17, ADGRE5, ADIPOQ, ADM, ADORA1, ADORA2B, ADRA1A, ADRA2B, AGER, AGT, AGTR1, AKT1, ALAS2, ALDOA, ALOX5AP, ALPL, AMH, ANGPT2, ANKRD37, APH1A, APLN, APP, AQP1, AR, ATF3, AURKA, B2M, BACE1, BAX, BCL2, BCL2A1, BCL2L1, BCL3, BHLHE40, BHLHE41, BIRC2, BIRC3, BIRC5, BNIP3, BNIP3L, BPI, BRCA1, BRCA2, BST1, BTK, CA9, CCL11, CCL19, CCL2, CCL20, CCL21, CCL22, CCL3, CCL4, CCL5, CCN2, CCNB1, CCND1, CCND2, CCR5, CCR7, CD14, CD2AP, CD36, CD40, CD40LG, CD44, CD58, CD69, CD74, CD80, CD83, CD86, CDH1, CDH13, CDK4, CDK6, CDKN1A, CDKN1B, CDKN2A, CDKN2B, CDKN2D, CEACAM5, CFLAR, CFTR, CGA, CHRNB4, CITED2, CNMD, COL1A1, COL1A2, COL2A1, COX4I1, COX4I2, CP, CR2, CRABP2, CRHR1, CRMP1, CRP, CRX, CSF1, CSF2, CSH1, CSNK2A1, CTCF, CTSB, CTSL, CXCL1, CXCL10, CXCL12, CXCL2, CXCL3, CXCL5, CXCL8, CXCR4, CYGB, CYP11A1, CYP17A1, CYP19A1, CYP27A1, CYP27B1, CYP2F1, CYP3A4, CYP3A5, CYP3A7, DBH, DDIT4, DEFB4A, DNASE2, E2F3, EAPP, EBI3, EDN1, EDNRB, EGFR, EGLN1, EGLN3, EGR1, ELF3, ENG, ENO1, ENO2, EPAS1, EPO, ERBB2, ERCC6, ERRFI1, ETF1, ETS1, F2, F2R, F3, F8, FAM162A, FAS, FASLG, FBP1, FCGRT, FECH, FGF2, FGF8, FHL1, FLT1, FMR1, FN1, FOXA1, FOXM1, FURIN, GADD45A, GADD45G, GALNT3, GAPDH, GAST, GATA3, GBE1, GCK, GDNF, GFPT1, GPA33, GPX3, GPX4, GRIN1, GSTP1, GUSB, GYS1, HDAC1, HEY1, HGF, HIF1A, HIP1, HK1, HK2, HLA-F, HMGA2, HMGCR, HMOX1, HOXA4, HOXB7, HSD11B2, HSD17B1, HSD17B2, HSP90B1, HSPA1B, HTT, ICAM1, ID2, IER3, IFNA1, IFNB1, IFNG, IGFBP1, IGFBP3, IGFBP5, IL10, IL12A, IL12B, IL15, IL17C, IL18, IL1A, IL1B, IL1RN, IL2, IL20, IL23A, IL2RA, IL4, IL5, IL6, ILK, IRF1, IRF4, IRF7, ITGA2, ITGAD, ITGAV, ITGB1, ITGB2, JUNB, KDM3A, KDM4B, KDR, KIT, KITLG, KLK3, KRT5, L1CAM, LAMA3, LCAT, LDHA, LEP, LGALS1, LORICRIN, LOX, LPL, LTA, LTC4S, MADCAM1, MAOB, MAT2A, MCL1, MET, MICA, MIF, MIP, MMP13, MMP14, MMP2, MMP3, MMP9, MPG, MSH6, MUC1, MUC2, MUC5AC, MYB, MYC, MYCN, NAMPT, NANOG, NCAM1, NFKB1, NFKB2, NFKBIA, NKX2-1, NME3, NOD2, NOLC1, NOS1, NOS2, NOS3, NOX4, NPM1, NPPB, NQO1, NR3C1, NR4A1, NR4A3, NT5E, NTN1, NTRK1, OAT, OPRM1, OPTN, PADI1, PADI3, PCK2, PDE7A, PDGFB, PDK3, PENK, PFKFB3, PFKFB4, PFKL, PFKP, PGAM1, PGK1, PGR, PIGR, PIM1, PKM, PLA2G4A, PLAT, PLAU, PLAUR, PMAIP1, POLD2, POLI, PPARA, PPARD, PPIA, PPP1R10, PPP1R3C, PPP5C, PRF1, PRKCA, PTAFR, PTGS2, PTHLH, PTPN13, PTX3, PVR, RARA, RIPK2, RNF7, RORA, RRM2B, S100A4, S100A6, S100B, SAA2, SCGB2A1, SCT, SCTR, SELE, SERPINA3, SERPINB1, SERPINE1, SIRT1, SLC11A1, SLC16A4, SLC19A1, SLC19A3, SLC1A3, SLC25A27, SLC2A1, SLC9A2, SLC9A3, SMPD1, SNAI1, SNAP91, SOCS1, SOCS3, SOD2, SP1, SPHK1, SPRY2, STC2, TAF7, TBX21, TCN2, TERT, TF, TFF1, TFF3, TFPI2, TFRC, TGFB3, TGM4, TH, THBD, TIMP1, TIMP2, TLR2, TLR4, TLR6, TNC, TNF, TNFAIP3, TNFRSF10A, TNFRSF10B, TNFSF10, TNIP1, TP53, TPMT, TRAF1, TRAF2, TRAF3, TRIB3, TUBB3, TWIST1, UBC, UTRN, VCAM1, VDR, VEGFA, VEGFB, VEGFC, VEGFD, VHL, VIM, VWF, WT1, XIAP, ZNF217
